Paper: PMC11165061
Source: Rummagene, which extracts columns of genes from supplementary tables. Genes are given as human symbols even where the study used another organism, and not in the table's order.

Column: fmed-11-1382836.nxml-Table_2-Proteins
Genes (6): CSF1 HGF ADA TNF FGF5 TNFSF12
